Paper: PMC6731332
Gene lists read by software from the paper's tables and supplementary files (Rummagene). Names were converted to human gene symbols, whatever the organism studied; row order is not kept.

Column: main.nxml--Formation_code; main.nxml--Formulation_code
Caption: Tables **7**  The percentage equilibrium water uptake data of the cross linked gelatin/NaCMNC microspheresF1F2F3F4F5F6F7F8
Genes (6): F5 F3 F8 F7 ATP5PF F2
